Paper: PMC9214245
Gene lists read by software from the paper's tables and supplementary files (Rummagene). Names were converted to human gene symbols, whatever the organism studied; row order is not kept.

Column: fphar-13-865097.nxml--Key_transcription_factors
Caption: of kaempferol and the eight critical targets ranged from −6.23 to −8.15 kcal mol−1 (**Table 2**)  Molecular docking results of kaempferol with top eight critical targetsEGFRMAPK1MAPK3SRCAKT1MAPK8RELAPIK3CA
Genes (10): STAT3, RELA, TP53, ETS1, BRCA1, EGR1, SP1, STAT1, NFKB1, JUN

Column: fphar-13-865097.nxml--Target_protein
Genes (8): SRC, MAPK1, MAPK3, PIK3CA, AKT1, EGFR, RELA, MAPK8
